Paper: PMC12523280
Gene lists read by software from the paper's tables and supplementary files (Rummagene). Names were converted to human gene symbols, whatever the organism studied; row order is not kept.

Column: cells-14-01513.nxml-Table_1-Gene_Symbol
Genes (18): KLF11, KLF17, KLF14, KLF9, KLF1, KLF7, KLF6, KLF4, KLF2, KLF13, KLF18, KLF15, KLF16, KLF3, KLF8, KLF5, KLF10, KLF12

Column: cells-14-01513.nxml-Table_2-Gene_Symbol
Genes (17): KLF10, KLF16, KLF13, KLF7, KLF5, KLF6, KLF2, KLF14, KLF9, KLF12, KLF3, KLF17, KLF15, KLF1, KLF11, KLF4, KLF8
